Paper: PMC3653781
Source: Rummagene, which extracts columns of genes from supplementary tables. Genes are given as human symbols even where the study used another organism, and not in the table's order.

Column: 1471-2164-14-288-S8.xlsx-Sheet1-Unnamed_1
Caption: (Qiagen, Hilden, Germany). Following sodium bisulfite conversion, cfsDNA was analyzed using the MethyLight technique [4**8**]  Additional file 8Primers and probes used for MethyLight analysis  Click here for file
Genes (10): USP28 CPTP VPS16 FBRS NCK2 MCM10 ZNF623 HSF1 ERRFI1 CHRFAM7A

Column: 1471-2164-14-288-S1.xlsx-367_hypomethylated_genes-Unnamed_1; 1471-2164-14-288-S1.xlsx-367_hypomethylated_genes-Unnamed_6
Caption: information of cfsDNA derived from testis and epididymis. We examined the methylation profiles of **1**  Additional file 1The lists of testis and epididymis-specific hypo- and hypermethylated genes  Click here for file
Genes (338): SBNO2 KLHL30 GPR37L1 SLC16A8 MTA2 KCNJ4 TRAF2 GRM6 LSMEM2 NTN5 ANXA11 ANKRD30A SPTB MSH4 PTPRCAP SSTR5 ZCCHC14 SNURF ATP6V1B1 RPN2 KLK5 CYP2W1 SACK1E NUP188 SH2B2 CDHR5 PRKCZ SCRIB MAGEA10 SYT3 MAGEB2 INPP5E C12orf57 TBX10 TNFSF13 AANAT TRPV1 MAGEA1 SLC44A4 MASP2 SIGIRR MST1R DENND6B FGD3 SLC35G5 TTLL10 GDF2 PRAME CALML3 CHRM1 SLC66A2 IL17C P2RY11 HSF1 TOR4A GMCL2 GML SRMS LSP1 CEND1 BEST2 PRICKLE3 ALDH3A1 ADAMTS4 PRKAR1B KRT15 SPACA3 SRD5A2 P2RX6 BCAP31 LHB AGAP4 NAPRT PDE6B PTX4 MAGEA3 DCST2 SLC22A12 ADSS1 EFNB3 MTG1 PVALB CRYGB ACE LMNTD2 CRB2 WDR45B U2AF2 FXYD1 ZNF623 PLXNB3 ABCD1 RFNG HOXA5 ADGRG1 GPR45 PLAAT2 PCSK6 FFAR2 FGF22 TEX30 KCNK7 SHANK1 C1orf146 NPR2 ADGRB1 SCN4A CALHM1 HSFX1 TMEM88 ZNF750 PRSS33 LAG3 SLC25A25 HNF4A CTAG1A PIEZO1 PITPNA HAGHL PHYHIP GIGYF1 LIF COPS9 CNIH2 SGCA EPPK1 MATK NFAM1 ERRFI1 HNF1A TMEM143 CD151 TFF2 RHOXF1 ASPDH CAMKK1 COL18A1 CLDN9 ITGB4 GAL3ST2 AVPR2 PLCH2 MAGEB1 DIRAS1 KCTD11 CRIP1 KRT14 POU5F1 TEX12 P3H3 TMEM95 ELF5 NIFK DLGAP4 SEPTIN4 ZGPAT DUX4 SYNE4 POLE TRIM65 CTCFL LDLRAD1 CRYBB3 PSG7 C1QTNF8 GDPD3 GCNA CFAP74 LTA GPIHBP1 PCBP4 TUBA4B RUNX3 FOXH1 KRT5 PTPRA GUCA2A QTGAL JMJD8 SPMAP2 ATP1A3 S100A16 TUBA3D LCN15 FBRS HGFAC GPS1 C14orf180 DHRSX LY6G6D SOHLH1 ARC SURF1 LCN8 DNHD1 GJC2 PCED1A PCYT2 BIRC7 NSMF SVOPL TMUB1 RAVER1 SLC6A19 PSPN DAZ1 ALG1 SPACA4 LIG1 FBN3 LYNX1 KLF1 CRYAB TNFRSF10A MORC1 SPAG7 C16orf86 DNASE1L2 SEPTIN6 IGFALS SERPINF1 CHTF18 CMIP YJEFN3 CCN6 IL17B LGALS4 AKT1 KRTAP10-3 PAGE1 UPB1 H3C6 LAT HDGFL1 LIM2 MISP CNFN WNK1 GTF2F1 RCN3 TMEM97 PTGES2 SDHA OR2T33 GRM4 TBCD ATP6V0C CCDC116 SLC26A1 TSSK6 GDPGP1 FTCD DAZ4 AQP12A FASTK TUBB8 ITIH4 BRICD5 HIPK4 ASIC3 NDUFS2 MFRP NCAPH2 DCST1 PLEKHN1 RAX2 OR6B3 MAGEA4 IL37 DLGAP1 APBA2 DNMT3L SLC6A12 VPS16 GALP COL7A1 GGT6 CIB1 EDEM3 TUBGCP2 MYL9 CDSN KRT78 KCNT1 PPP2R3B CNKSR2 TGM2 PIERCE1 GRAMD4 SMTN PSG8 DNAJB8 ALG12 HAS1 MPDU1 NUDT18 ZBED1 TMC4 CPA1 FTSJ1 PROKR2 LCNL1 LOXL3 DTX1 KLF11 DMTN CTSH PARP10 MROH8 FFAR3 ISLR PXMP2 SULT2B1 WWP2 CIMAP1C TMC6 SLC25A34 CPTP IL32 ELMO3 MRI1 PKP3 SLC5A1 SPIB ADAMTS13 SLC25A31 MAFF FAM50B HSD11B1L KIR3DL3 CALCB CACNA1I CYP26C1 GP1BB PCGF3 KRTAP17-1 ASB10 TMEM86B

Column: 1471-2164-14-288-S1.xlsx-134_hypermethylated_gene-Unnamed_1; 1471-2164-14-288-S1.xlsx-134_hypermethylated_gene-Unnamed_6
Genes (118): ZNF326 OR2A14 TOP3A IFNL2 PARL TGM4 PIWIL4 TRIR ADCK1 OR5M3 EMC7 AMY1A MLANA GPR6 CYREN AMY1C CD300C CPNE1 RPL23 RPL26 CFDP1 KALRN CENATAC SIPA1L2 SPACA7 HSPA1A CLPB UCN3 FAM209A MCM10 ZNF468 ZNF512 OR5C1 GPR15LG EIF2B3 PEG10 PAK1IP1 MRGPRX1 EDNRB OR51G2 ZNF701 NDUFA10 NAA38 PSTK SUMO2 ZNF320 H4C7 EID2B SPANXN1 MMP17 CCNB1 NLRP2 GDF9 UQCRQ PSMA1 GET3 ANKRD46 FOXD4L1 CHRFAM7A TNPO3 NBPF15 LEPROTL1 NENF FAM47C SMDT1 TYSND1 STAU1 OR1B1 C15orf40 C9orf153 APLP2 SPCS3 PSMD5 MRGPRD AMY1B SSX1 TRAF5 MRPL53 BCAR1 OR6B1 RPS26 PPIL4 OR6T1 CCDC8 MCCD1 SCIMP ZNF83 YAF2 GLT6D1 TNFSF8 OR2T8 VPS37B PGA5 SSNA1 ZNF225 RAPGEF1 RBBP6 NCK2 RTCB ORM2 GREB1L PCDHA7 TMEM108 FOXD4 RIF1 OR9A4 SPECC1L PPIAL4A NLRP13 EXOSC2 KRT31 WDR19 MAGOH VIPR2 ENTHD1 ZNF461 LAPTM4B USP28

Column: 1471-2164-14-288-S7.xlsx-Sheet1-Unnamed_1
Caption: Primers were designed using primer 5.0 and beacon designer **7**  Additional file 7Primers used for MeDIP-real time quantitative PCR  Click here for file
Genes (11): GML GAPDH PRAME SNURF HOXA5 CLPB DAZ1 MORC1 MSH4 PEG10 DNMT3L

Column: 1471-2164-14-288-S2.xlsx-Sheet1-Unnamed_1
Caption: microarray, except for PEG10 and CLPB. The methylation level of GAPDH was less than 0.00**2**  Additional file 2The Ct value of 10 validated genes in IP and Input DNA identified by MeDIP-real time quantitative PCR and the relative quantity of IP/Input in the cfsDNA of Nor and PV  Click here for file
Genes (10): SNURF DAZ1 CLPB MORC1 GML GAPDH PEG10 PRAME MSH4 DNMT3L
